Paper: PMC3444936
Gene lists read by software from the paper's tables and supplementary files (Rummagene). Names were converted to human gene symbols, whatever the organism studied; row order is not kept.

Column: 1471-2164-13-470.nxml--Symbol
Caption: Up to 2**1**  Primer sequences for real-time qPCR validationARG1BAT1C1QTNF3CYP1A1FABP2GRP75GHR-IGHR-IIIGLL1IGHMIGF-IIIGFBP4IL6IL6RβLXRαMTOATODCPRDX1PRDX6UCP1
Genes (14): IGFBP4, MCAT, ARG1, UCP1, C1QTNF3, PRDX6, FABP2, IGF2, IL6, PRDX1, CYP1A1, OAT, HSPA9, IGLL1
